Paper: PMC6783343
Source: Rummagene, which extracts columns of genes from supplementary tables. Genes are given as human symbols even where the study used another organism, and not in the table's order.

Column: v1.xml-Table_1-Unnamed_0
Genes (9): BIN1, CR1, GNPNAT1, MS4A4E, MS4A6A, MYOZ2, OR2S2, PICALM, ST13
